Gene lists read by software from the paper's tables and supplementary files (Rummagene). Names were converted to human gene symbols, whatever the organism studied; row order is not kept.

Genes (48): ADGRG1 APOC1 ATF3 C4BPA CCN1 CD160 CDC42 CDIPT CNOT10 COL26A1 CTDSPL DSTN EBF3 EEF1A1 EFNA1 FOXP1 GPAA1 GSR GZF1 HDAC4 HLA-DRB5 HMGN5 HOXD3 HSPB9 HSPD1 ITGA5 ITGB1 KRAS LTBP4 MPPE1 MRPS35 MXD1 PABPC4 PDE4A PGM3 PLCD1 PSD3 PXN RAB4A SERP1 SET TCF19 TCP1 TRUB2 TXNDC11 TYRP1 URI1 VPS13A
Column: pone.0074409.s005.doc-0-Target_gene_identification_by_global_microarray_analysis_3
Caption: analysis platform (www.tm4.org/mev.html, Figure 4A). Real-time PCR was performed for verification of these genes (**Table S4**)  23 Upregulated and 26 downregulated target genes were identified by global microarray analysis.(DOC)  Click here for additional data file

Genes (279): ABCB10 ABHD12 ACTB ACTC1 ACTN4 ADCK2 ADGRG1 AGPAT2 AGTRAP AIRE ALDH1A2 ALPG ALPL ANKRD12 AP2A2 AP5M1 APOC1 APOM ARFGAP2 ARHGEF12 ARID5A ASGR1 ATF3 ATMIN ATP2A2 ATP2A3 ATP8B2 B3GNT5 BCAN BCOR BIRC3 BMP1 BTN3A1 C2 C22orf31 C4BPA CA13 CAPRIN1 CARD14 CASP1 CASP4 CBX7 CCN1 CCNL2 CD160 CDC42 CDCA7L CDH9 CDIPT CEACAM1 CELF2 CENPC CKMT1B CNOT1 CNOT10 COL26A1 COL2A1 COL4A3 CORO1B COTL1 CR1 CRIP2 CRNKL1 CSH1 CSRP1 CTDSPL CTLA4 CTSG CTSV CYGB CYP4F8 DDX56 DEAF1 DNPEP DPYSL2 DSTN DUOX1 DUSP2 EBF3 ECHDC2 EEF1A1 EEF1D EFNA1 EIF4B EIF5 ELAPOR2 EPHA2 ERGIC3 ERMAP ETV4 FEM1A FLAD1 FLNA FLRT2 FMNL3 FNBP4 FOXN4 FOXO1 FOXP1 GATA2 GCN1 GNAI2 GNG7 GOLGA4 GPAA1 GPR52 GSR GSTA2 GSTA3 GTF3C1 GZF1 HCFC1 HDAC4 HLA-A HLA-DRB5 HMCN1 HMGN5 HNRNPCL1 HOXD3 HSPA1A HSPB8 HSPB9 HSPD1 ID2 IDO1 IL6R ISCA1 ITGA5 ITGB1 KCNIP2 KLHDC1 KRAS KRT14 KRT16 LDHC LMBRD2 LRPAP1 LSM11 LTBP4 LYPD3 MAN2B1 MAZ MBTPS1 MPL MPP7 MPPE1 MRPS17 MRPS35 MRTFA MSRA MVP MXD1 MYH3 MYL9 MYO1C NBPF14 NCOA4 NEDD1 NFKBID NOP53 NPNT NR4A2 NSFL1C NUMA1 OR2A7 OR51G1 OR7D2 OTOP1 PABPC4 PAGE4 PAK2 PCBP2 PCOLCE2 PDCD6IP PDE2A PDE4A PDE5A PEX5L PGM3 PHF10 PHYHIPL PICALM PIK3R3 PIM1 PITPNM1 PKD1L2 PLCD1 POLR3C POU4F3 PPM1A PPP1R12A PPP2R5A PRMT5 PSCA PSD3 PTGES3 PTP4A2 PXN RAB4A RBP4 RDH10 RGS14 RGS4 RPL11 RPUSD4 RYR3 SAMD9 SBSPON SCARB1 SCARF1 SCNN1A SECISBP2 SELENBP1 SERP1 SERPINH1 SET SFRP1 SH3GLB2 SIDT1 SIPA1L1 SLC39A10 SLC4A2 SLC5A1 SLPI SMAD3 SMCO4 SMPD3 SMPDL3A SNRPD1 SOX10 SPAG9 SPRR2G SRP9 SYNJ1 TAGLN2 TAX1BP3 TBCD TBL3 TBX20 TCF19 TCF7L1 TCP1 TFAP2A TFDP1 TGS1 TLE5 TMED2 TMEM186 TMEM44 TOR3A TP53AIP1 TPD52L1 TPR TRIM10 TRIM7 TRIP11 TRPA1 TRUB2 TSC22D1 TTC39C TUBA1C TXNDC11 TXNRD1 TYRP1 UBOX5 URI1 URM1 VPS13A VPS13D WFDC9 XBP1 YARS1 YBX2 YWHAE ZBTB24 ZMYND15 ZNF140 ZNF589 ZNF711
Column: pone.0074409.s004.doc-0-GeneSymbol
Caption: between MKN-45/N1 and VEZT/N1 cells, we found 193 upregulated genes and 135 downregulated genes (**Table S3**)  Upregulated genes and downregulated genes were identified by global microarray analysis.(DOC)  Click here for additional data file

Paper: PMC3775783
